Gene lists read by software from the paper's tables and supplementary files (Rummagene). Names were converted to human gene symbols, whatever the organism studied; row order is not kept.

Genes (1652): AAMDC, ABCB7, ABCC4, ABCE1, ABCF2, ABHD14B, ABHD15, ABI2, ABRAXAS1, ACAA2, ACAD9, ACADM, ACAT1, ACLY, ACO1, ACO2, ACOT13, ACOT4, ACOT7, ACP4, ACRV1, ACSL5, ACSM3, ACSS1, ACTL6A, ACTR5, ACVR1, ADA, ADAM33, ADAM8, ADAMTS13, ADAT2, ADCK2, ADCY4, ADGRA3, ADGRG1, ADGRG3, ADH5, ADI1, ADSL, AFG3L2, AGK, AGPAT1, AGPAT3, AGPAT5, AHCYL1, AHSA1, AIDA, AIFM1, AIMP2, AK3, AK6, AKAP1, AKAP17A, AKR1A1, AKR1B1, AKR7A2, ALAD, ALDH18A1, ALDH1A1, ALDH5A1, ALDH6A1, ALDH9A1, ALG14, ALG3, ALG5, ALG8, ALG9, ALKBH2, ALOXE3, AMDHD2, AMPD2, ANAPC11, ANAPC13, ANAPC5, ANKRD13D, ANKRD16, ANKRD27, ANKRD40, ANPEP, ANTKMT, ANXA2, AP2B1, AP3D1, AP4S1, APEH, APEX1, API5, APOO, APRT, ARF6, ARFIP2, ARHGAP22, ARHGAP26, ARHGAP35, ARHGEF1, ARL14EP, ARL6IP5, ARMC10, ARV1, ASAP2, ASCC3, ASF1A, ASPRV1, ATF6, ATG2A, ATG4B, ATIC, ATL3, ATP11C, ATP1A1, ATP1B3, ATP2A2, ATP5F1A, ATP5F1B, ATP5F1C, ATP5IF1, ATP5MC1, ATP5MC2, ATP5MC3, ATP5MK, ATP5PB, ATP5PD, ATP5PF, ATPAF1, ATRN, ATXN10, ATXN7L3B, AUP1, AURKC, AUTS2, AVEN, AVIL, B3GALNT1, B3GALNT2, B4GAT1, BANF1, BANK1, BBS1, BCAT1, BCAT2, BCCIP, BCKDHB, BCL7A, BCS1L, BDH2, BICRA, BLMH, BMS1, BOLA1, BOLA3, BPNT2, BRD3OS, BRIX1, BTBD6, BTF3L4, BTK, BYSL, BZW2, C10orf143, C12orf43, C12orf75, C12orf76, C15orf61, C1QBP, C1S, C1orf198, C1orf21, C1orf216, C3orf80, C5orf15, C8orf33, C8orf82, CACNB4, CACYBP, CAD, CALM2, CAMSAP1, CAMTA1, CAPN3, CAPRIN1, CASP7, CAVIN2, CBR1, CCDC125, CCDC167, CCDC25, CCDC34, CCDC6, CCDC86, CCDC88B, CCDC92, CCNA2, CCNB1, CCNG1, CCNG2, CCNL1, CCT2, CCT3, CCT4, CCT5, CCT6A, CCT7, CCT8, CD2AP, CD320, CD38, CD74, CD81, CD84, CD9, CD99, CD99L2, CDC123, CDC45, CDC6, CDCA7, CDK2AP1, CDK4, CDK6, CENPF, CENPV, CENPW, CEP20, CEP41, CEP57, CEP70, CEP76, CERS2, CFAP298, CFAP36, CFAP68, CFAP97, CFDP1, CFH, CHAMP1, CHCHD1, CHCHD3, CHCHD4, CHEK1, CHML, CIAO2A, CIAPIN1, CIBAR1, CIPC, CKAP5, CKS1B, CLIP2, CLNS1A, CLPP, CLSTN1, CLTA, CLTC, CLYBL, CMAS, CMC1, CMSS1, CMTM1, CNDP2, CNOT11, CNOT7, CNOT9, CNP, CNPY2, CNRIP1, COA4, COIL, COMMD1, COMMD3, COMMD4, COMMD7, COMMD9, COMT, COPG1, COPS5, COPS9, COQ10A, COQ4, COQ9, COX10, COX11, COX14, COX15, COX16, COX5A, COX6B1, COX6C, COX7C, CPAP, CPSF3, CPT1A, CPVL, CPXM1, CRACD, CRISPLD1, CRTC2, CRYL1, CSAD, CSE1L, CSNK2A1, CSTF2, CSTPP1, CTNNA1, CTPS1, CTSO, CUEDC1, CUTA, CXXC5, CXorf65, CYB561A3, CYB5A, CYCS, CYFIP1, CYGB, CYTH2, CYTL1, CZIB, D2HGDH, DAAM1, DAD1, DAG1, DAP3, DAPK2, DARS2, DBI, DCAF13, DCAF4, DCAKD, DCK, DCTD, DCTPP1, DCUN1D1, DCUN1D2, DCUN1D5, DDB1, DDHD1, DDHD2, DDX1, DDX10, DDX50, DDX59, DEAF1, DECR1, DEK, DENND11, DFFA, DHRS11, DHX29, DHX34, DHX35, DIMT1, DIPK1B, DKC1, DLAT, DLC1, DLGAP4, DMAC1, DMAC2, DNAAF1, DNAAF2, DNAAF5, DNAJA3, DNAJB6, DNAJC10, DNAJC11, DNAJC19, DNAJC8, DNAJC9, DNMT3A, DNMT3B, DNPEP, DNPH1, DOCK7, DONSON, DPH2, DPH5, DPM3, DPP3, DPP6, DPY19L1, DRC12, DRG1, DROSHA, DTD2, DTYMK, DUSP14, DUSP7, DVL2, DYNC1H1, DYNC2I2, DYNLT2B, E2F6, EARS2, EBAG9, EBNA1BP2, EBPL, ECE1, ECH1, ECHS1, ECI1, ECI2, EEF1B2, EEF1G, EEF2, EFL1, EFTUD2, EHD3, EHMT2, EI24, EID1, EID2, EIF2A, EIF2AK4, EIF2B2, EIF2B3, EIF2B4, EIF2D, EIF2S1, EIF3A, EIF3B, EIF3D, EIF3E, EIF3F, EIF3G, EIF3J, EIF3K, EIF3M, EIF4E, EIF4EBP1, EIPR1, ELAC2, ELAVL1, ELK3, ELOVL1, ELOVL7, EMG1, ENAH, ENDOD1, ENDOG, ENG, ENPP2, ENTPD5, ENTR1, ENTREP3, EPB41L2, EPCAM, EPDR1, EPRS1, ERAL1, ERCC8, ERH, ERI3, ERMARD, ERMP1, ESD, ESYT1, ETFA, EXOSC2, EXOSC5, EXOSC6, EXTL2, F12, FAABTP, FABP5, FADS1, FADS2, FAF1, FAHD1, FAHD2A, FAIM, FAM120AOS, FAM193B, FAM20B, FAM216A, FAM241A, FAM3C, FARSB, FASTKD2, FBL, FBLN1, FBXO41, FCHSD1, FEN1, FH, FHL1, FHL2, FKBP11, FKBP3, FKBP4, FKBP5, FLAD1, FLT3, FN3KRP, FNBP1L, FNDC4, FOXQ1, FPGS, FRMD6, FTO, FTSJ1, FUNDC1, FUNDC2, FUT8, FXN, GADD45GIP1, GALNT2, GALNT6, GANAB, GAR1, GART, GATB, GATC, GATD1, GCFC2, GCNT7, GCSH, GDI2, GDPD1, GEMIN5, GEMIN6, GEMIN8, GFM1, GGA1, GGCT, GINS2, GLO1, GLOD4, GLRX3, GLUD1, GLUD2, GMPR2, GMPS, GNB5, GNL2, GNL3, GNMT, GNPAT, GNPNAT1, GOLGA3, GON7, GOT2, GPATCH11, GPATCH4, GPCPD1, GPD1L, GPM6B, GPN1, GPX1, GRAMD1A, GRPEL2, GRSF1, GSE1, GSPT2, GSTM3, GTF2A2, GTF2E2, GTF2F2, GTF3A, GTF3C2, GTF3C6, GTPBP6, GUCY1A1, GUCY1B1, GZF1, HACD1, HACD3, HADH, HADHB, HARS1, HAT1, HAUS1, HAUS6, HAUS7, HAX1, HBS1L, HCFC1, HDAC1, HDAC2, HDAC4, HDDC2, HDHD5, HEATR3, HECTD3, HELZ2, HENMT1, HIBADH, HIF1A, HIGD1A, HIGD2A, HIKESHI, HINT1, HINT2, HLA-DMA, HLA-DPA1, HLA-DPB1, HLA-DRA, HLTF, HMG20A, HMGA1, HMGN5, HNRNPA0, HNRNPA2B1, HNRNPAB, HNRNPC, HNRNPD, HNRNPR, HOMER2, HPRT1, HPS4, HS2ST1, HSD17B4, HSD17B8, HSP90AB1, HSPB1, HSPBP1, HSPD1, HSPE1, HYOU1, IARS1, IARS2, ICAM2, IDH2, IDH3A, IFIT2, IFRD1, IFRD2, IFT22, IFT25, IFTAP, IGLL1, IL15RA, IL27RA, ILF2, ILF3, ILRUN, IMMP2L, IMMT, IMP3, IMPDH2, INAFM1, INTS10, INTS14, IPO4, IPO5, IPO7, ISCA2, ISG15, ISOC1, ISOC2, ITGA4, ITGAX, ITGB1, ITGB3BP, ITM2A, ITPRIP, JADE3, JAGN1, JAM3, JCHAIN, JMJD6, JPT2, JTB, KARS1, KATNAL1, KATNB1, KDM1A, KDM2B, KDM6B, KEAP1, KHDRBS1, KHSRP, KIAA1586, KIF2A, KIF5C, KIFAP3, KIT, KLHL24, KLHL5, KRTCAP2, KTN1, L3HYPDH, LAGE3, LANCL1, LAPTM4B, LARP1, LARS1, LAS1L, LDAH, LDHB, LEO1, LEPR, LETM1, LGALS3BP, LHFPL6, LILRB2, LIMA1, LIPA, LIX1L, LMAN1, LMBR1L, LMNB2, LMTK1, LONP1, LPAR2, LRBA, LRP11, LRP12, LRP5, LRPPRC, LRRC41, LRRC47, LRRC59, LRWD1, LSM1, LSM2, LSM3, LSM4, LSM5, LSM7, LTAP1, LTBP1, LYAR, LYRM4, LZTFL1, M6PR, MACROD1, MAD1L1, MAD2L1, MAGED1, MAGEF1, MAGEH1, MAGOHB, MAN1A2, MAP1A, MAP1LC3A, MAP3K2, MAP3K8, MAPRE2, MATR3, MBD6, MBLAC2, MBNL2, MCCC1, MCCC2, MCFD2, MCM10, MCM2, MCM3, MCM4, MCM7, MCTS1, MCUB, MCUR1, MDH1, MDH2, MDN1, ME3, MEA1, MEAF6, MED24, MED27, MEF2C, MEIS1, MEN1, MEST, METAP1, METAP1D, METAP2, METTL5, MFNG, MFSD6, MGST2, MICAL1, MICOS10, MICOS13, MIF, MIPEP, MIS18A, MLLT11, MLLT3, MMAB, MMP25, MMRN1, MMS19, MNS1, MOCS2, MOGS, MORN2, MPHOSPH6, MPL, MPRIP, MPV17, MPZL2, MPZL3, MRE11, MRFAP1, MRGBP, MRPL1, MRPL11, MRPL12, MRPL13, MRPL14, MRPL15, MRPL16, MRPL19, MRPL20, MRPL21, MRPL23, MRPL24, MRPL27, MRPL3, MRPL30, MRPL32, MRPL34, MRPL35, MRPL36, MRPL37, MRPL4, MRPL40, MRPL41, MRPL42, MRPL43, MRPL45, MRPL46, MRPL47, MRPL48, MRPL49, MRPL51, MRPL52, MRPL57, MRPL58, MRPL9, MRPS12, MRPS15, MRPS16, MRPS17, MRPS18B, MRPS2, MRPS21, MRPS23, MRPS25, MRPS26, MRPS27, MRPS28, MRPS33, MRPS34, MRPS35, MRPS7, MRPS9, MRRF, MRS2, MRTFB, MSH2, MSH6, MSI2, MTA1, MTCH2, MTERF2, MTFP1, MTFR1, MTHFD1, MTHFD2L, MTLN, MTMR12, MTMR2, MTMR3, MTNAP1, MTREX, MTSS1, MTURN, MTX2, MYC, MYH10, MYL6B, MZB1, N4BP2L1, NAA20, NAA25, NAA38, NAA50, NACC1, NADK2, NAE1, NAGPA, NANS, NAP1L3, NAP1L4, NARS1, NARS2, NASP, NAT10, NAXE, NBAS, NBDY, NCAPD3, NCAPH, NCBP1, NCBP2, NCF1, NCKIPSD, NCOA5, NDC1, NDC80, NDUFA10, NDUFA12, NDUFA2, NDUFA5, NDUFA8, NDUFAB1, NDUFAF2, NDUFAF3, NDUFAF4, NDUFAF8, NDUFB1, NDUFB11, NDUFB2, NDUFB4, NDUFB5, NDUFB6, NDUFB7, NDUFB9, NDUFC1, NDUFC2, NDUFS1, NDUFS2, NDUFS3, NDUFS4, NDUFS6, NDUFS8, NELFA, NELFCD, NENF, NF2, NFATC2, NFYB, NGLY1, NHERF1, NHP2, NIFK, NIPA1, NIPSNAP1, NIPSNAP2, NIPSNAP3A, NLE1, NLRC3, NME1, NME4, NME7, NMNAT3, NMT1, NNT, NOA1, NOB1, NOC3L, NOL10, NOL11, NOLC1, NOMO3, NONO, NOP14, NOP16, NOP56, NOP58, NOPCHAP1, NOTCH1, NPFFR1, NPIPA1, NPM1, NPM3, NREP, NSD2, NSDHL, NSMCE1, NT5DC2, NTHL1, NTPCR, NUBP1, NUCKS1, NUCLEOLIN, NUDC, NUDCD1, NUDT1, NUDT5, NUP133, NUP210, NUP43, NUP58, NUP85, NUP88, NUP93, NUSAP1, NUTF2, OAF, OASL, OCIAD1, OCIAD2, ODF2L, OGFOD1, OLA1, OLFML3, OPLAH, OPN3, OR1J2, ORMDL1, OST4, OSTC, OVGP1, OXCT1, P2RX5, PA2G4, PAAF1, PABPC4, PACC1, PACRGL, PAFAH1B3, PAICS, PAK1IP1, PANK4, PANX1, PARK7, PARN, PARP1, PARP2, PARVB, PBK, PBX3, PCCB, PCGF6, PCID2, PCK2, PCNA, PCNT, PDCD2, PDCD2L, PDCD6, PDHB, PDIA6, PDLIM1, PDS5A, PDSS1, PDZD11, PEA15, PEBP1, PECR, PEMT, PEPD, PES1, PEX19, PFAS, PFDN4, PFDN5, PFDN6, PFKM, PFKP, PGBD1, PGF, PGLYRP4, PGRMC1, PGRMC2, PHB1, PHB2, PHC1, PHF1, PHF10, PHF14, PHF6, PHKB, PHLDA1, PI4K2B, PIEZO1, PIGN, PIGP, PIGV, PIGW, PIH1D1, PIP4K2B, PIP5K1B, PIR, PITRM1, PJA1, PKIG, PLA2G12A, PLBD2, PLCD1, PLCXD1, PLEKHA5, PLEKHG3, PLIN5, PM20D2, PMPCA, PNKD, PNMA1, PNPLA4, PNPO, PNPT1, POGLUT2, POLD2, POLE2, POLR1E, POLR1F, POLR2F, POLR2L, POLR3C, POLR3D, POLR3E, POLR3GL, POLR3K, POLRMT, PON2, POP5, PPA1, PPHLN1, PPIE, PPIH, PPIL1, PPM1G, PPP1CC, PPP1R14A, PPP1R8, PPP2CB, PPRC1, PRDX1, PRDX3, PRDX4, PRKACB, PRKCZ, PRKDC, PRMT1, PRMT5, PRMT6, PRND, PRORP, PRPF19, PRPF39, PRPF8, PRPS1, PRTFDC1, PRXL2B, PSIP1, PSMA1, PSMA2, PSMA3, PSMA4, PSMA5, PSMB1, PSMB2, PSMB4, PSMB5, PSMB6, PSMC5, PSMD1, PSMD11, PSMD14, PSMD2, PSMD3, PSMD7, PSMG1, PSMG2, PSMG4, PSTPIP1, PTBP1, PTCD3, PTDSS1, PTGES3, PTOV1, PTPN11, PTPRA, PTRH2, PUF60, PUS1, PUS7, PWP1, QARS1, QDPR, QRSL1, QTRT1, R3HDM4, RAB27B, RAB4A, RABEPK, RABGAP1L, RACK1, RAD50, RALA, RAN, RANBP1, RAP1GDS1, RARS1, RBBP4, RBBP7, RBFA, RBIS, RBM15B, RBMX, RBPMS2, RCC1, RCC2, RCN1, RDH11, RECQL, REL, RELT, REM2, REXO2, REXO4, RFC3, RFC4, RFTN1, RFX5, RGS2, RHOBTB1, RHOBTB3, RIDA, RILPL1, RIOK3, RIOX2, RNASEH2A, RNF166, RNF2, RPA1, RPA3, RPAP3, RPF2, RPL18, RPL26L1, RPL3, RPL35, RPL35A, RPL36, RPL39L, RPL4, RPL7A, RPL7L1, RPLP0, RPN1, RPN2, RPP30, RPP40, RPRD1A, RPS21, RPS24, RPS25, RPS5, RPS6KC1, RPSA, RPUSD4, RRAS2, RRP15, RRP1B, RRS1, RSU1, RTCB, RTL6, RTRAF, RUFY1, RUVBL1, RUVBL2, RXYLT1, RYBP, SAAL1, SAC3D1, SACS, SAMD4B, SAMM50, SAP25, SARS1, SARS2, SART3, SCAI, SCAMP3, SCARA5, SCARB1, SCFD2, SCLY, SCOC, SDHA, SEC31A, SEH1L, SELENOF, SELENOH, SELENOW, SEM1, SEPHS1, SEPTIN11, SEPTIN12, SEPTIN6, SERBP1, SERPINE2, SERPINH1, SF3B3, SFN, SFXN4, SH3BGRL2, SH3BP2, SH3BP4, SHLD2, SHMT2, SIAE, SIGMAR1, SINHCAF, SIPA1L1, SKIC8, SLC16A1, SLC16A10, SLC16A9, SLC22A25, SLC25A1, SLC25A13, SLC25A15, SLC25A43, SLC26A6, SLC2A11, SLC2A3, SLC30A9, SLC35A2, SLC35D3, SLC35E1, SLC35F2, SLC37A1, SLC37A4, SLC38A5, SLC39A10, SLC39A14, SLC39A4, SLC39A8, SLC39A9, SLC43A3, SLC46A3, SLC48A1, SLC51A, SLC7A1, SLC9A7, SLC9A9, SLC9B2, SLIRP, SMAD1, SMARCAD1, SMARCAL1, SMARCC1, SMARCE1, SMC1A, SMC4, SMC6, SMCHD1, SMIM10L1, SMIM30, SMYD2, SMYD3, SMYD5, SNRNP40, SNRPA, SNRPB2, SNRPD1, SNRPD2, SNRPD3, SNRPE, SNRPF, SNRPG, SNX5, SOD1, SORD, SOX12, SOX4, SPAG16, SPARC, SPCS2, SPICE1, SPINK2, SPRR4, SPTSSA, SRD5A3, SRFBP1, SRGAP2, SRM, SRP72, SRP9, SRPRB, SRSF1, SRSF10, SRSF6, SRSF8, SSBP1, SSBP2, SSBP3, SSBP4, SSR3, SSRP1, SSX2IP, ST3GAL3, STARD7, STIP1, STK24, STK25, STK39, STMN1, STMN4, STOML2, STRBP, STT3A, STX2, SUCLA2, SUMO3, SUN1, SUPT16H, SUPT3H, SUV39H1, SUV39H2, SVOPL, SWI5, SYNJ2BP, TAFAZZIN, TARBP2, TARDBP, TARS1, TATDN1, TBL2, TCEA1, TCEA2, TCEAL9, TCERG1, TCF3, TCF4, TCIRG1, TCOF1, TCP1, TCP11L1, TCTN3, TDG, TDP1, TERF2, TESPA1, TEX261, TEX264, TFE3, TFPI, TGFB1I1, THAP11, THBS4, THG1L, THTPA, TIE1, TIGD3, TIMM13, TIMM17A, TIMM21, TIMM23, TIMM50, TIMM8B, TIMM9, TIMMDC1, TINAG, TIPE1, TIRAP, TJP2, TM9SF1, TMBIM6, TMCO6, TMED10, TMED3, TMEM109, TMEM120A, TMEM126A, TMEM135, TMEM147, TMEM14A, TMEM14C, TMEM163, TMEM185A, TMEM203, TMEM214, TMEM220, TMEM230, TMEM256, TMEM263, TMEM267, TMEM42, TMEM63A, TMEM64, TMEM69, TMEM88, TMEM9, TMEM97, TMPO, TMSB15B, TMT1A, TMTC4, TMX2, TNFRSF14, TNNI2, TNS3, TOB2, TOMM22, TOMM5, TOMM70, TOP2B, TOX, TP53, TPCN1, TPGS2, TRAF5, TRAM1, TRAP1, TRAPPC3, TREML4, TRERF1, TRIM28, TRIM44, TRIP13, TRIT1, TRMT10C, TRMT11, TRPM6, TRUB1, TRUB2, TSLIG3A, TSLIG3B, TSPAN13, TSPAN3, TSPYL4, TST, TTC19, TTC27, TTC3, TTL, TTLL12, TTLL5, TUBA1B, TUBA1C, TUBB, TUBB6, TUBG1, TUFM, TWNK, TWSG1, TXLNA, TXN2, TXNDC16, TXNDC17, TXNL4A, TYW2, U2AF2, U2SURP, UACA, UBA2, UBAC2, UBE2E3, UBE2I, UBE2N, UBE2T, UBE3A, UBFD1, UBL4A, UBN1, UBP1, UBR7, UBXN8, UCK2, UCP2, UFC1, UFSP2, UHRF1, ULK1, UMPS, UNC119B, UNC13B, UNG, UPF3B, UPP1, UQCC2, UQCR10, UQCRC2, UQCRH, UQCRQ, URB2, UROS, USP11, USP21, USP35, UTP11, UTP14A, UTP18, UTP4, VAC14, VCF2, VDAC1, VDAC3, VIRMA, VMA21, VPS45, VTI1B, VWA8, WARS2, WASF1, WDFY3, WDR12, WDR18, WDR4, WDR43, WDR5, WDR54, WDR7, WDR70, WDR77, WEE1, WRAP73, WRNIP1, WWOX, XPO5, XRCC6, YARS1, YARS2, YBX1, YDJC, YEATS4, YIF1A, YJU2B, YWHAE, YWHAG, YWHAQ, ZBED3, ZBED4, ZBP1, ZBTB4, ZBTB8A, ZC3H14, ZC3HC1, ZDHHC18, ZFP62, ZFR, ZFTA, ZHX1, ZMAT3, ZMYM3, ZMYND11, ZNF121, ZNF16, ZNF160, ZNF22, ZNF32, ZNF343, ZNF493, ZNF496, ZNF558, ZNF618, ZNF711, ZNF778, ZNF843, ZNHIT1, ZNRF1, ZRANB3, ZWILCH, ZWINT
Column: 40364_2024_594_MOESM5_ESM.xlsx-SD1F_GSE13159_PARP1_strat-Symbol

Genes (1583): AAMDC, ABCB7, ABCC4, ABCE1, ABCF2, ABHD14B, ABHD15, ABI2, ABRAXAS1, ACAA2, ACAD9, ACADM, ACAT1, ACLY, ACO1, ACO2, ACOT13, ACOT4, ACOT7, ACP4, ACRV1, ACSL5, ACSM3, ACSS1, ACTL6A, ACTR5, ACVR1, ADA, ADAM33, ADAM8, ADAT2, ADCK2, ADCY4, ADGRA3, ADGRG1, ADGRG3, ADH5, ADSL, AFG3L2, AGK, AGPAT3, AGPAT5, AHCYL1, AHSA1, AIDA, AIFM1, AIMP2, AK3, AK6, AKAP1, AKAP17A, AKR1A1, AKR1B1, AKR7A2, ALAD, ALDH18A1, ALDH1A1, ALDH5A1, ALDH6A1, ALDH9A1, ALG14, ALG3, ALG5, ALG8, ALG9, ALKBH2, ALOXE3, AMDHD2, AMPD2, ANAPC11, ANAPC13, ANAPC5, ANKRD13D, ANKRD16, ANKRD27, ANKRD40, ANPEP, ANTKMT, ANXA2, AP2B1, AP3D1, AP4S1, APEH, APEX1, API5, APOO, APRT, ARF6, ARFIP2, ARHGAP22, ARHGAP26, ARHGAP35, ARHGEF1, ARL14EP, ARL6IP5, ARV1, ASAP2, ASCC3, ASF1A, ASPRV1, ATF6, ATG2A, ATG4B, ATIC, ATL3, ATP11C, ATP1A1, ATP1B3, ATP2A2, ATP5F1A, ATP5F1B, ATP5F1C, ATP5IF1, ATP5MC1, ATP5MC2, ATP5MC3, ATP5MK, ATP5PB, ATP5PD, ATP5PF, ATPAF1, ATRN, ATXN10, ATXN7L3B, AUP1, AURKC, AUTS2, AVEN, AVIL, B3GALNT1, B3GALNT2, B4GAT1, BANF1, BANK1, BBS1, BCAT1, BCAT2, BCCIP, BCKDHB, BCL7A, BCS1L, BDH2, BICRA, BLMH, BMS1, BOLA1, BOLA3, BPNT2, BRD3OS, BRIX1, BTBD6, BTF3L4, BTK, BYSL, BZW2, C10orf143, C12orf43, C12orf75, C12orf76, C15orf61, C1QBP, C1S, C1orf198, C1orf21, C1orf216, C3orf80, C5orf15, C8orf33, C8orf82, CACNB4, CACYBP, CAD, CALM2, CAMSAP1, CAMTA1, CAPN3, CAPRIN1, CASP7, CAVIN2, CBR1, CCDC125, CCDC167, CCDC25, CCDC34, CCDC6, CCDC86, CCDC88B, CCNA2, CCNB1, CCNG1, CCNG2, CCNL1, CCT2, CCT3, CCT4, CCT5, CCT6A, CCT7, CCT8, CD2AP, CD320, CD38, CD74, CD81, CD84, CD9, CD99, CD99L2, CDC123, CDC45, CDC6, CDCA7, CDK2AP1, CDK4, CDK6, CENPF, CENPV, CENPW, CEP20, CEP41, CEP57, CEP70, CEP76, CERS2, CFAP298, CFAP36, CFAP68, CFAP97, CFDP1, CFH, CHAMP1, CHCHD1, CHCHD3, CHCHD4, CHEK1, CHML, CIAO2A, CIAPIN1, CIBAR1, CIPC, CKAP5, CKS1B, CLIP2, CLNS1A, CLPP, CLSTN1, CLTA, CLTC, CLYBL, CMAS, CMC1, CMSS1, CMTM1, CNDP2, CNOT11, CNOT7, CNOT9, CNP, CNPY2, CNRIP1, COA4, COIL, COMMD1, COMMD3, COMMD4, COMMD9, COMT, COPG1, COPS5, COPS9, COQ10A, COQ4, COQ9, COX10, COX11, COX14, COX15, COX16, COX5A, COX6B1, COX6C, COX7C, CPAP, CPSF3, CPT1A, CPVL, CPXM1, CRACD, CRISPLD1, CRTC2, CRYL1, CSAD, CSE1L, CSNK2A1, CSTF2, CSTPP1, CTNNA1, CTPS1, CTSO, CUEDC1, CXXC5, CXorf65, CYB561A3, CYB5A, CYCS, CYFIP1, CYGB, CYTH2, CYTL1, CZIB, D2HGDH, DAAM1, DAD1, DAG1, DAP3, DAPK2, DARS2, DBI, DCAF13, DCAF4, DCAKD, DCK, DCTD, DCTPP1, DCUN1D1, DCUN1D2, DCUN1D5, DDB1, DDHD1, DDHD2, DDX1, DDX10, DDX50, DDX59, DEAF1, DECR1, DEK, DFFA, DHX29, DHX34, DHX35, DIMT1, DIPK1B, DKC1, DLAT, DLGAP4, DMAC1, DMAC2, DNAAF1, DNAAF2, DNAAF5, DNAJB6, DNAJC10, DNAJC11, DNAJC19, DNAJC8, DNAJC9, DNMT3A, DNMT3B, DNPEP, DNPH1, DOCK7, DONSON, DPH2, DPH5, DPM3, DPP3, DPP6, DPY19L1, DRC12, DRG1, DROSHA, DTD2, DTYMK, DUSP14, DUSP7, DVL2, DYNC1H1, DYNC2I2, DYNLT2B, E2F6, EARS2, EBAG9, EBNA1BP2, EBPL, ECE1, ECHS1, ECI1, ECI2, EEF1B2, EEF1G, EEF2, EFL1, EFTUD2, EHD3, EI24, EID1, EID2, EIF2A, EIF2AK4, EIF2B2, EIF2B3, EIF2B4, EIF2D, EIF2S1, EIF3A, EIF3B, EIF3D, EIF3E, EIF3F, EIF3G, EIF3J, EIF3M, EIF4E, EIF4EBP1, EIPR1, ELAC2, ELAVL1, ELK3, ELOVL1, ELOVL7, EMG1, ENAH, ENDOD1, ENDOG, ENG, ENPP2, ENTPD5, ENTR1, EPB41L2, EPCAM, EPDR1, EPRS1, ERAL1, ERCC8, ERH, ERI3, ERMP1, ESD, ESYT1, ETFA, EXOSC2, EXOSC5, EXOSC6, EXTL2, F12, FAABTP, FABP5, FADS1, FADS2, FAF1, FAHD1, FAHD2A, FAIM, FAM120AOS, FAM193B, FAM20B, FAM216A, FAM241A, FAM3C, FARSB, FASTKD2, FBLN1, FBXO41, FCHSD1, FEN1, FH, FHL1, FHL2, FKBP11, FKBP3, FKBP4, FKBP5, FLAD1, FLT3, FN3KRP, FNBP1L, FNDC4, FOXQ1, FPGS, FRMD6, FTO, FTSJ1, FUNDC1, FUNDC2, FUT8, FXN, GADD45GIP1, GALNT2, GALNT6, GANAB, GAR1, GATB, GATC, GATD1, GCFC2, GCNT7, GCSH, GDI2, GDPD1, GEMIN5, GEMIN6, GEMIN8, GFM1, GGA1, GGCT, GINS2, GLO1, GLOD4, GLRX3, GLUD1, GLUD2, GMPR2, GMPS, GNB5, GNL2, GNL3, GNMT, GNPAT, GNPNAT1, GOLGA3, GON7, GOT2, GPATCH11, GPATCH4, GPCPD1, GPD1L, GPM6B, GPN1, GPX1, GRAMD1A, GRPEL2, GRSF1, GSE1, GSPT2, GSTM3, GTF2A2, GTF2E2, GTF2F2, GTF3A, GTF3C2, GTF3C6, GTPBP6, GUCY1A1, GUCY1B1, GZF1, HACD1, HACD3, HADH, HADHB, HARS1, HAT1, HAUS1, HAUS6, HAUS7, HAX1, HBS1L, HCFC1, HDAC1, HDAC2, HDAC4, HDDC2, HDHD5, HEATR3, HECTD3, HELZ2, HENMT1, HIBADH, HIF1A, HIGD1A, HIGD2A, HIKESHI, HINT1, HINT2, HLTF, HMG20A, HMGA1, HMGN5, HNRNPA0, HNRNPA2B1, HNRNPAB, HNRNPC, HNRNPD, HOMER2, HPRT1, HPS4, HS2ST1, HSD17B4, HSP90AB1, HSPB1, HSPBP1, HSPD1, HSPE1, IARS1, IARS2, ICAM2, IDH2, IDH3A, IFIT2, IFRD1, IFRD2, IFT22, IFT25, IFTAP, IGLL1, IL15RA, IL27RA, ILF2, ILF3, ILRUN, IMMP2L, IMMT, IMP3, IMPDH2, INAFM1, INTS10, INTS14, IPO5, IPO7, ISCA2, ISG15, ISOC1, ISOC2, ITGA4, ITGAX, ITGB1, ITGB3BP, ITM2A, ITPRIP, JADE3, JAGN1, JAM3, JCHAIN, JMJD6, JPT2, JTB, KARS1, KATNAL1, KATNB1, KDM1A, KDM2B, KDM6B, KEAP1, KHDRBS1, KHSRP, KIAA1586, KIF2A, KIFAP3, KIT, KLHL24, KLHL5, KRTCAP2, KTN1, L3HYPDH, LAGE3, LANCL1, LAPTM4B, LARP1, LARS1, LAS1L, LDAH, LDHB, LEO1, LEPR, LETM1, LGALS3BP, LHFPL6, LIMA1, LIPA, LIX1L, LMAN1, LMBR1L, LMNB2, LMTK1, LONP1, LPAR2, LRBA, LRP11, LRP12, LRP5, LRPPRC, LRRC41, LRRC47, LRRC59, LRWD1, LSM1, LSM3, LSM4, LSM5, LSM7, LTAP1, LTBP1, LYAR, LYRM4, LZTFL1, M6PR, MACROD1, MAD1L1, MAD2L1, MAGED1, MAGEF1, MAGEH1, MAGOHB, MAN1A2, MAP1A, MAP1LC3A, MAP3K2, MAP3K8, MAPRE2, MATR3, MBD6, MBLAC2, MBNL2, MCCC1, MCFD2, MCM10, MCM2, MCM3, MCM4, MCM7, MCTS1, MCUB, MCUR1, MDH1, MDH2, ME3, MEA1, MEAF6, MED24, MED27, MEF2C, MEIS1, MEN1, MEST, METAP1, METAP1D, METAP2, METTL5, MFNG, MFSD6, MGST2, MICAL1, MICOS10, MICOS13, MIF, MIPEP, MIS18A, MLLT11, MLLT3, MMAB, MMP25, MMRN1, MMS19, MNS1, MOCS2, MOGS, MORN2, MPHOSPH6, MPL, MPRIP, MPV17, MPZL2, MPZL3, MRE11, MRFAP1, MRGBP, MRPL1, MRPL11, MRPL12, MRPL13, MRPL14, MRPL15, MRPL16, MRPL19, MRPL20, MRPL21, MRPL23, MRPL24, MRPL27, MRPL3, MRPL30, MRPL32, MRPL34, MRPL35, MRPL36, MRPL37, MRPL4, MRPL40, MRPL41, MRPL42, MRPL43, MRPL46, MRPL47, MRPL48, MRPL49, MRPL51, MRPL52, MRPL57, MRPL58, MRPL9, MRPS15, MRPS16, MRPS17, MRPS18B, MRPS2, MRPS21, MRPS23, MRPS25, MRPS26, MRPS27, MRPS28, MRPS33, MRPS34, MRPS35, MRPS7, MRPS9, MRRF, MRS2, MRTFB, MSH2, MSH6, MSI2, MTA1, MTCH2, MTERF2, MTFP1, MTFR1, MTHFD1, MTHFD2L, MTLN, MTMR12, MTMR2, MTMR3, MTNAP1, MTREX, MTSS1, MTURN, MTX2, MYC, MYH10, MYL6B, MZB1, N4BP2L1, NAA20, NAA25, NAA38, NAA50, NACC1, NADK2, NAE1, NAGPA, NANS, NAP1L3, NARS1, NARS2, NASP, NAT10, NAXE, NBAS, NBDY, NCAPD3, NCAPH, NCBP1, NCBP2, NCF1, NCKIPSD, NCOA5, NDC1, NDC80, NDUFA10, NDUFA12, NDUFA2, NDUFA5, NDUFA8, NDUFAB1, NDUFAF2, NDUFAF3, NDUFAF4, NDUFAF8, NDUFB1, NDUFB11, NDUFB2, NDUFB4, NDUFB5, NDUFB6, NDUFB7, NDUFB9, NDUFC1, NDUFC2, NDUFS1, NDUFS2, NDUFS4, NDUFS6, NDUFS8, NELFA, NELFCD, NENF, NF2, NFATC2, NFYB, NGLY1, NHERF1, NHP2, NIFK, NIPA1, NIPSNAP1, NIPSNAP2, NIPSNAP3A, NLE1, NLRC3, NME1, NME4, NME7, NMNAT3, NMT1, NNT, NOA1, NOB1, NOC3L, NOL10, NOL11, NOLC1, NOMO3, NONO, NOP14, NOP16, NOP56, NOP58, NOPCHAP1, NOTCH1, NPFFR1, NPM1, NPM3, NREP, NSD2, NSDHL, NSMCE1, NT5DC2, NTHL1, NTPCR, NUBP1, NUCKS1, NUCLEOLIN, NUDC, NUDCD1, NUDT1, NUDT5, NUP133, NUP210, NUP43, NUP58, NUP85, NUP88, NUP93, NUSAP1, NUTF2, OAF, OASL, OCIAD1, OCIAD2, ODF2L, OGFOD1, OLA1, OLFML3, OPLAH, OR1J2, ORMDL1, OST4, OSTC, OVGP1, OXCT1, P2RX5, PA2G4, PAAF1, PABPC4, PACC1, PACRGL, PAFAH1B3, PAICS, PANX1, PARK7, PARP1, PARP2, PARVB, PBK, PBX3, PCCB, PCGF6, PCID2, PCK2, PCNA, PCNT, PDCD2, PDCD2L, PDCD6, PDHB, PDIA6, PDLIM1, PDS5A, PDSS1, PDZD11, PEA15, PEBP1, PECR, PEMT, PEPD, PES1, PEX19, PFAS, PFDN4, PFDN5, PFKM, PFKP, PGBD1, PGF, PGLYRP4, PGRMC1, PGRMC2, PHB1, PHB2, PHC1, PHF10, PHF14, PHF6, PHKB, PHLDA1, PI4K2B, PIEZO1, PIGN, PIGP, PIGV, PIH1D1, PIP5K1B, PIR, PITRM1, PJA1, PKIG, PLA2G12A, PLBD2, PLCD1, PLCXD1, PLEKHA5, PLEKHG3, PLIN5, PM20D2, PMPCA, PNKD, PNMA1, PNPLA4, PNPO, PNPT1, POGLUT2, POLD2, POLE2, POLR1E, POLR1F, POLR2F, POLR2L, POLR3C, POLR3D, POLR3GL, POLR3K, POLRMT, PON2, POP5, PPA1, PPHLN1, PPIE, PPIH, PPIL1, PPM1G, PPP1CC, PPP1R14A, PPP1R8, PPP2CB, PPRC1, PRDX1, PRDX3, PRDX4, PRKACB, PRKCZ, PRKDC, PRMT1, PRMT5, PRMT6, PRND, PRPF19, PRPF39, PRPF8, PRPS1, PRTFDC1, PSIP1, PSMA1, PSMA2, PSMA3, PSMA4, PSMA5, PSMB1, PSMB2, PSMB4, PSMB5, PSMB6, PSMC5, PSMD1, PSMD11, PSMD14, PSMD2, PSMD3, PSMD7, PSMG1, PSMG2, PSMG4, PSTPIP1, PTBP1, PTCD3, PTDSS1, PTGES3, PTOV1, PTPN11, PTPRA, PTRH2, PUF60, PUS1, PUS7, PWP1, QARS1, QDPR, QRSL1, QTRT1, R3HDM4, RAB27B, RAB4A, RABEPK, RABGAP1L, RACK1, RAD50, RALA, RAN, RANBP1, RAP1GDS1, RARS1, RBBP4, RBBP7, RBFA, RBIS, RBM15B, RBMX, RBPMS2, RCC1, RCN1, RDH11, RECQL, REL, RELT, REM2, REXO2, RFC3, RFC4, RFTN1, RFX5, RGS2, RHOBTB1, RHOBTB3, RIDA, RILPL1, RIOK3, RIOX2, RNASEH2A, RNF166, RNF2, RPA1, RPA3, RPAP3, RPF2, RPL18, RPL26L1, RPL3, RPL35, RPL35A, RPL36, RPL39L, RPL4, RPL7L1, RPLP0, RPN1, RPN2, RPP30, RPP40, RPRD1A, RPS21, RPS24, RPS5, RPS6KC1, RPSA, RPUSD4, RRAS2, RRP15, RRP1B, RRS1, RSU1, RTCB, RTL6, RTRAF, RUVBL2, RXYLT1, RYBP, SAAL1, SAC3D1, SACS, SAMD4B, SAMM50, SAP25, SARS1, SART3, SCAI, SCARA5, SCARB1, SCFD2, SCLY, SCOC, SDHA, SEC31A, SEH1L, SELENOF, SELENOH, SELENOW, SEM1, SEPHS1, SEPTIN11, SEPTIN12, SEPTIN6, SERBP1, SERPINE2, SERPINH1, SF3B3, SFN, SFXN4, SH3BGRL2, SH3BP2, SH3BP4, SHLD2, SHMT2, SIAE, SIGMAR1, SIPA1L1, SKIC8, SLC16A1, SLC16A10, SLC16A9, SLC22A25, SLC25A1, SLC25A13, SLC25A15, SLC25A43, SLC26A6, SLC2A3, SLC30A9, SLC35A2, SLC35D3, SLC35E1, SLC35F2, SLC37A1, SLC38A5, SLC39A10, SLC39A14, SLC39A8, SLC39A9, SLC43A3, SLC46A3, SLC48A1, SLC51A, SLC7A1, SLC9A7, SLC9A9, SLC9B2, SLIRP, SMAD1, SMARCAD1, SMARCAL1, SMARCC1, SMARCE1, SMC1A, SMC4, SMC6, SMCHD1, SMIM30, SMYD2, SMYD3, SMYD5, SNRNP40, SNRPA, SNRPB2, SNRPD1, SNRPD2, SNRPD3, SNRPE, SNRPF, SNRPG, SNX5, SOD1, SORD, SOX12, SOX4, SPAG16, SPARC, SPCS2, SPICE1, SPINK2, SPRR4, SPTSSA, SRD5A3, SRFBP1, SRGAP2, SRM, SRP72, SRP9, SRPRB, SRSF1, SRSF10, SRSF6, SRSF8, SSBP1, SSBP2, SSBP3, SSBP4, SSR3, SSRP1, SSX2IP, ST3GAL3, STARD7, STIP1, STK24, STK25, STK39, STMN1, STMN4, STOML2, STRBP, STT3A, STX2, SUCLA2, SUMO3, SUN1, SUPT16H, SUPT3H, SUV39H1, SUV39H2, SVOPL, SWI5, SYNJ2BP, TAFAZZIN, TARBP2, TARDBP, TARS1, TATDN1, TBL2, TCEA1, TCEA2, TCEAL9, TCERG1, TCF3, TCF4, TCIRG1, TCOF1, TCP1, TCP11L1, TCTN3, TDG, TDP1, TERF2, TESPA1, TEX261, TEX264, TFE3, TFPI, TGFB1I1, THAP11, THBS4, THG1L, THTPA, TIE1, TIGD3, TIMM13, TIMM17A, TIMM21, TIMM23, TIMM50, TIMM8B, TIMM9, TIMMDC1, TINAG, TIPE1, TIRAP, TJP2, TMBIM6, TMCO6, TMED10, TMED3, TMEM109, TMEM120A, TMEM126A, TMEM135, TMEM147, TMEM14A, TMEM163, TMEM185A, TMEM203, TMEM214, TMEM220, TMEM230, TMEM263, TMEM267, TMEM63A, TMEM64, TMEM69, TMEM88, TMEM9, TMEM97, TMPO, TMSB15B, TMT1A, TMTC4, TMX2, TNFRSF14, TNS3, TOB2, TOMM22, TOMM5, TOMM70, TOP2B, TOX, TP53, TPCN1, TPGS2, TRAF5, TRAM1, TRAP1, TRAPPC3, TREML4, TRERF1, TRIM28, TRIM44, TRIP13, TRIT1, TRMT10C, TRMT11, TRPM6, TRUB1, TRUB2, TSLIG3A, TSLIG3B, TSPAN13, TSPAN3, TSPYL4, TST, TTC19, TTC27, TTC3, TTL, TTLL12, TTLL5, TUBA1B, TUBA1C, TUBB6, TUBG1, TUFM, TWNK, TWSG1, TXLNA, TXN2, TXNDC16, TXNDC17, TXNL4A, TYW2, U2AF2, U2SURP, UACA, UBA2, UBAC2, UBE2E3, UBE2I, UBE2N, UBE2T, UBE3A, UBFD1, UBL4A, UBN1, UBP1, UBXN8, UCK2, UCP2, UFC1, UFSP2, UHRF1, ULK1, UMPS, UNC119B, UNC13B, UNG, UPF3B, UPP1, UQCC2, UQCR10, UQCRC2, UQCRH, UQCRQ, URB2, UROS, USP11, USP21, USP35, UTP11, UTP14A, UTP18, VAC14, VCF2, VDAC1, VDAC3, VIRMA, VMA21, VPS45, VTI1B, VWA8, WARS2, WASF1, WDFY3, WDR12, WDR18, WDR4, WDR43, WDR5, WDR54, WDR7, WDR70, WDR77, WEE1, WRAP73, WRNIP1, WWOX, XPO5, XRCC6, YARS1, YARS2, YBX1, YDJC, YEATS4, YIF1A, YJU2B, YWHAE, YWHAG, YWHAQ, ZBED3, ZBED4, ZBP1, ZBTB8A, ZC3H14, ZC3HC1, ZDHHC18, ZFP62, ZFR, ZFTA, ZHX1, ZMAT3, ZMYM3, ZMYND11, ZNF121, ZNF16, ZNF160, ZNF22, ZNF32, ZNF343, ZNF493, ZNF496, ZNF558, ZNF618, ZNF711, ZNF778, ZNF843, ZNHIT1, ZNRF1, ZRANB3, ZWILCH, ZWINT
Column: 40364_2024_594_MOESM5_ESM.xlsx-SD1F_GSE13159_PARP1_strat-ENSEMBL

Genes (23): AFMID, CD38, HAAO, KMO, KYNU, NADK, NADSYN1, NAMPT, NMNAT1, NMNAT2, NMNAT3, NRK, NT5E, PARP1, QPRT, SIRT1, SIRT2, SIRT3, SIRT4, SIRT5, SIRT6, SIRT7, TDO2
Column: 40364_2024_594_MOESM5_ESM.xlsx-SD1G_NAD_metabolome-Ensembl

Genes (103): ACAD9, ACO2, AFMID, ALDOA, CD38, COA1, CS, DLD, DLST, DMAC1, DMAC2, ECSIT, ENO1, FH, FOXRED1, GAPDH, GPI, HAAO, HK1, IDH2, IDH3A, IDH3B, IDH3G, KMO, KYNU, LDHA, MDH2, NADK, NADSYN1, NAMPT, NDUFA1, NDUFA10, NDUFA12, NDUFA13, NDUFA2, NDUFA3, NDUFA5, NDUFA6, NDUFA7, NDUFA8, NDUFAB1, NDUFAF1, NDUFAF2, NDUFAF3, NDUFAF4, NDUFAF6, NDUFAF7, NDUFB1, NDUFB10, NDUFB11, NDUFB2, NDUFB3, NDUFB4, NDUFB5, NDUFB6, NDUFB7, NDUFB8, NDUFB9, NDUFC1, NDUFC2, NDUFS1, NDUFS2, NDUFS3, NDUFS4, NDUFS5, NDUFS6, NDUFV1, NDUFV2, NDUFV3, NMNAT1, NMNAT2, NMNAT3, NRK, NT5E, NUBPL, OGDH, PARP1, PFKM, PGAM2, PGK1, PKM, QPRT, SDHA, SDHB, SDHC, SDHD, SIRT1, SIRT2, SIRT3, SIRT4, SIRT5, SIRT6, SIRT7, SLC2A1, SUCLA2, SUCLG1, SUCLG2, TDO2, TIMMDC1, TMEM126B, TMEM186, TMEM70, TPI1
Column: 40364_2024_594_MOESM5_ESM.xlsx-SD1G_NAD_metabolome-Unnamed_4

Genes (140): ACP1, ACTR1A, AHCYL1, AKT1, ANAPC5, AP2M1, ARIH2, B2M, BLMH, BLNK, BTBD1, BTBD2, BTK, CANX, CAP1, CAPZA2, CAPZB, CD14, CD36, CD79B, CDC16, CDC23, CDC27, CDH1, CLC, CLTC, CUL5, CYBB, DCTN4, DCTN6, DLC1, DYNC1LI1, FBXO7, FBXW2, FKBP1B, FPR1, HERC5, HLA-A, HLA-B, HLA-C, HLA-DMB, HLA-DRA, HLA-DRB1, HLA-G, HMGB1, ICAM4, IFITM1, IFITM2, IGLL1, ITGA4, ITPR2, KEAP1, KEL, KIF22, KIF2A, KIFAP3, KLRG1, KRAS, LAIR1, LAT, LCP2, LGMN, LILRA2, LYN, MKRN1, NARF, NCF4, NCK1, NFATC1, NFATC3, NPEPPS, PIK3C3, PIK3CB, PIK3CD, PPP2CA, PPP2CB, PPP2R1A, PPP2R1B, PPP2R5A, PPP2R5C, PPP2R5E, PPP3CA, PRKACB, PRKCQ, PSMA1, PSMA2, PSMA3, PSMA4, PSMA7, PSMB1, PSMB10, PSMB2, PSMB5, PSMB9, PSMC3, PSMC6, PSMD1, PSMD10, PSMD12, PSMD3, PSMD7, PSMD8, PSMF1, PTPN22, PTPN6, PTPRC, RAC1, RAP1A, RNF130, RNF6, RPN2, S100A8, S100A9, SEC24B, SEC31A, SELL, SH2D1A, SIAH2, SKP1, SNAP23, SPTBN2, TLR2, TRIP12, TYROBP, UBAC1, UBE2D2, UBE2D3, UBE2E1, UBE2E3, UBE2G1, UBE2G2, UBE2K, UBE2M, UBE2N, UBE2V2, UBE4A, VCAM1, VTI1B, YES1, YWHAZ
Column: 40364_2024_594_MOESM5_ESM.xlsx-GSE5550_immune_system-SYMBOL

Paper: PMC11069214 (part 3 of 4)
